Source: Rummagene, which extracts columns of genes from supplementary tables. Genes are given as human symbols even where the study used another organism, and not in the table's order.

Genes (13): RPS16, RPS17, RPS18, RPS19, RPS20, RPS21, RPS23, RPS24, RPS25, RPS26, RPS27, RPS28, RPS29
Column: 12938_2019_Article_709.nxml--PI_1
Caption: typical case, we chose participant S23 who was right hemiplegic having BBS score of 4**1**  Participants’ clinical characteristicsS16S17S18S19S20S21S22S23S24S25S26S27S28S29

Paper: PMC6712808
